Gene lists read by software from the paper's tables and supplementary files (Rummagene). Names were converted to human gene symbols, whatever the organism studied; row order is not kept.

Genes (181): FUT3, EXT1, ST6GALNAC5, POMGNT2, ST8SIA2, B3GALT1, FUT7, GYG1, GALNT16, CSGALNACT1, TMTC3, ST6GALNAC3, GYG2, LFNG, FUT5, ST6GALNAC4, STT3B, DPM1, ABO, GLT1D1, EXTL3, MGAT3, CHSY1, ST3GAL6, OGT, B4GALT7, QTMAN, GCNT7, GALNT17, ALG3, ALG8, ST3GAL2, A4GNT, GYS2, MGAT4D, POGLUT3, CHPF2, ALG1, GALNT8, GLT8D1, B3GNT9, MGAT5B, GALNT1, GALNT3, B3GNT4, ALG11, PIGB, FUT1, FUT6, TMTC1, EXTL1, PIGZ, TMTC2, MGAT4C, GCNT3, GALNT6, B4GALT3, DPY19L1, PIGA, FUT2, B3GALNT1, ST8SIA5, GALNT5, EXT2, B4GAT1, TMTC4, HAS1, B3GNT2, B4GALT4, EXTL2, UGT8, GALNT10, B3GNT8, ST6GAL2, B3GLCT, DPY19L2, GCNT4, B3GNT6, POFUT2, B3GNT5, ST6GALNAC1, B3GNT3, POMT2, GALNT7, LARGE2, B3GAT3, GALNT2, MGAT5, STT3A, ALG10B, MGAT1, CHSY3, PIGV, POGLUT2, B4GALT5, B4GALNT2, ST8SIA1, B3GALT5, CERCAM, B4GALT6, GALNT11, ST3GAL4, COLGALT2, ST8SIA3, B3GALT6, ALG10, CHPF, GYS1, B3GALT4, B3GAT2, ST3GAL1, ST6GALNAC6, EOGT, QTGAL, FUT4, POFUT3, MGAT4B, C1GALT1, ALG5, ALG6, UGCG, GCNT1, ST6GALNAC2, PIGM, UGGT2, B3GNT7, COLGALT1, FKRP, B4GALT1, MGAT2, UGGT1, GALNT18, ST3GAL5, LARGE1, DPY19L4, ALG14, FUT8, POGLUT1, B4GALT2, FUT9, ST3GAL3, POMT1, ALG2, DPY19L3, ST8SIA4, HAS2, ALG12, ALG9, GXYLT2, POMGNT1, GALNT9, ST6GAL1, B3GALT2, GALNT4, A4GALT, RFNG, GALNT13, XYLT1, GBGT1, GLT8D2, GALNT14, POFUT1, ALG13, B3GALNT2, GLT6D1, GCNT2, XXYLT1, GALNT15, B3GAT1, CSGALNACT2, HAS3, POFUT4, B4GALNT4, XYLT2, GALNT12, B4GALNT3, MFNG, ST8SIA6, B4GALNT1, MGAT4A, FKTN
Column: 40001_2025_3744_MOESM2_ESM.xlsx-Sheet1-GT

Genes (281): COL6A1, TCEA3, ACTG2, CD82, SPNS2, HPCAL1, COL6A2, PHLDA1, EDIL3, ZNF703, GLIPR2, GPRC5C, CTF1, KIF25, DLX6, C2, CAV2, JUN, CITED2, LAMB1, KAZALD1, RAB3IL1, SASH3, LGR6, GBP5, SLC36A2, MME, NGEF, BMP3, PREB, SPSB1, MEIS3, STAB1, SFRP4, NR2F1, THEMIS2, MFAP2, FXYD1, LPXN, PDLIM7, CYFIP2, PANX3, ALPL, CALD1, ITGA3, FOXP1, SSC5D, PLXNC1, TMEM176A, CRYAB, BAIAP2L2, CADM1, FZD1, MXRA5, KLHL4, EMB, CXCL12, MEF2C, CHST13, SLC8A3, SERPINH1, CDH2, GALNT14, TMEM64, BAMBI, ZFP36L1, ARHGAP18, CYBB, C1orf198, C3AR1, LTB, HIC1, BAIAP2L1, EHD2, DSE, DCBLD2, PMEPA1, UCHL1, ARHGEF40, HGF, DEF6, TMEM119, GRAMD1B, UST, IGDCC4, IL10RA, PRICKLE2, ID2, FZD5, IFITM5, TAC4, COL13A1, TP53I11, EDNRA, CELF2, GNAI1, CD37, SIRPA, SLCO2B1, ARHGAP28, CEBPA, ITGA5, H6PD, RGS4, CHD3, COL21A1, SP7, ZNF469, CCDC71L, POU2F2, FLRT3, CFI, FBLIM1, PLCD1, ZNF697, CD8A, ARL4C, TMEM200A, ISLR, PTAFR, CLDN11, SATB2, PAGE5, B4GALNT1, EAF2, FNBP1L, CA3, TMEM176B, CNTN1, CD163, RUNX1, ST3GAL2, PHLDB2, CMTM8, TES, IL32, RAMP1, ADAP2, TCN2, ANO5, AHR, C1QTNF1, STT3A, INSC, HOMER2, PIR, VGLL3, LPAR3, ZYX, PTK7, JTB, ENHO, NREP, ST6GAL2, LOXL1, MAN1A1, FAP, LPAR5, GALNT3, RCOR2, SGMS2, ARL4D, ADAMTS17, IBSP, SCG2, DTX4, NXT2, EGFR, RHBDL2, MYH10, GALNT10, CDC42EP3, CORT, MAGEA11, FYRD1, PRSS35, DLX3, PARD6G, ME1, MMP19, FAT3, S100A13, QPCT, TDO2, ACTA2, COPZ2, CORO1A, BMP8B, FKBP11, LRIG1, DSEL, DCLK1, VCAM1, LIMA1, FNBP1, PODN, PLK2, CCL2, KCNMB4, TMT1B, MAF, CD3E, FABP3, SUGCT, SMPD3, TSHZ3, ZBTB7C, SELENBP1, SULF2, CYP2U1, F13A1, LY96, FMNL1, SIGLEC1, PRR16, PDGFD, EFHD1, ITGA10, EPHA3, LY86, SOSTDC1, PDE3A, CPE, MSC, AIFM2, KLF4, CDK6, CAV1, RAI2, EGFLAM, PHLDA3, ADAMTS14, PRSS23, MN1, NDNF, GBP1, FADS2, SLAMF8, LRRC32, FXYD6, C1RL, PLXDC2, TTYH3, SOX4, NID2, GSTP1, PDGFRB, VSIG4, CD24, GAS6, CCDC3, CGREF1, VIT, MRC1, GEM, SLC7A7, TSPAN5, KCNE4, MUC15, CIMIP2B, RASL11B, FCGR1A, COL22A1, SOST, LAIR1, ITK, CLSTN3, FZD2, SMAD9, ADGRD1, PHOSPHO1, IRX5, DLX5, LRRC25, PRAME, ENTREP1, COL5A2, KIAA1549L, MYH9, POSTN, CD36
Column: 40001_2025_3744_MOESM3_ESM.xlsx-C1_vs_C2-gene

Paper: PMC12870023
